Paper: PMC9380940
Source: Rummagene, which extracts columns of genes from supplementary tables. Genes are given as human symbols even where the study used another organism, and not in the table's order.

Column: pone.0272775.s006.xlsx-Hoja1-S5_Table_Detailed_list_of_DEGs_using_females_when_comparing_pure_Iberian_pigs_IBxIB_and_Iberian_Large_White_crossbreds_IBxLW
Caption: DEGs were overexpressed in IBxIB, and 18 in IBxLW female piglets (Table 5 and **S5 Table**)  Detailed list of DEGs using females when comparing pure Iberian pigs (IBxIB) and Iberian *Large White crossbreds (IBxLW).Table containing DEGs information using a subset of the animals (only females).(XLSX)  Click here for additional data file
Genes (24): ABHD14B, ACAD9, CCN1, CHD8, CNOT7, CTU2, DCDC2B, DUT, FHIP2B, GDPD5, MT-ND2, PGGHG, PRR19, SEPTIN1, SGCA, SLC6A9, TACC3, TARBP1, TBCD, TCOF1, TMEM138, TMEM9B, TRPC4AP, USP16

Column: pone.0272775.s003.xlsx-Hoja1-Table_S2_qPCR_primer_design
Caption: [37]. Additional information on the selected genes and amplification primers can be found in **S2 Table**  qPCR primer design.qPCR primer designs.(XLSX)  Click here for additional data file
Genes (7): ACTB, GAPDH, GRPEL2, PDZK1, SGCA, TBCD, UQCRC2

Column: pone.0272775.s008.xlsx-Hoja1-Unnamed_1
Caption: the RNA-seq results, the relative expression of a selected group of DEGs was assessed (**S7 Table**)  Validation of results obtained by DEseq2 using qPCR analyses.Bold data indicates the RNA-seq analysis in which the gene selected was significantly differentially expressed. Table containing validation results in the total number of animals, females and males analysis.(XLSX)  Click here for additional data file
Genes (5): GRPEL2, PDZK1, SGCA, TBCD, UQCRC2

Column: pone.0272775.s005.xlsx-Hoja1-S4_Table_Detailed_list_of_DEGs_using_all_animals_when_comparing_pure_Iberian_pigs_IBxIB_and_Iberian_Large_White_crossbreds_IBxLW
Caption: whereas the full detailed list of DEGs between both groups can be found in **S4 Table**  Detailed list of DEGs using all animals when comparing pure Iberian pigs (IBxIB) and Iberian *Large White crossbreds (IBxLW).Table containing DEGs information using the total number of animals.(XLSX)  Click here for additional data file
Genes (46): ADCYAP1, CCN1, CENATAC, CENPF, CHD8, CHIA, CNOT7, CNOT8, CPSF7, CRISP1, CYB561A3, DUT, FHIP2B, GCGR, HASPIN, HROB, ITPR1, KRR1, KY, LRRC45, LSS, MAEA, MAPK7, NUTM1, PDZK1, PGA5, PGGHG, PRR19, RHBDD3, SEPTIN1, SGCA, SLC6A9, SMAP1, SUMF2, TACC3, TAGAP, TARBP1, TBCD, TMEM120B, TMEM138, TMEM139, TMEM9B, TOP1MT, USP16, WDR45B, WFIKKN1

Column: pone.0272775.s007.xlsx-Hoja1-S6_Table_Detailed_list_of_DEGs_using_males_when_comparing_pure_Iberian_pigs_IBxIB_and_Iberian_x_Large_White_crossbreds_IBxLW
Caption: the two genes with the highest log2FC (-1.04 and 1.32, respectively; Table 6 and **S6 Table**)  Detailed list of DEGs using males when comparing pure Iberian pigs (IBxIB) and Iberian x Large White crossbreds (IBxLW).Table containing DEGs information using a subset of the animals (only males).(XLSX)  Click here for additional data file
Genes (139): ABRAXAS1, ADAM12, ADCYAP1, ADSS1, ANKRD27, ANKRD37, ANKRD42, AP5M1, APOE, ATP1A3, BRCA2, C6orf62, CALML4, CCDC66, CCDC73, CCKAR, CCN1, CCNG1, CD302, CDADC1, CDKL1, CDKN2B, CELSR1, CENATAC, CEP295, CEP68, CFAP126, CGREF1, CNOT11, COL2A1, COPB2, COX6C, CPEB4, CPSF7, CRBN, CTIF, CTSD, DHRS7, DIMT1, DNAJC17, DNAJC9, DTX1, DUT, DYNC1H1, EPHB4, EXOSC9, FAR2, FLNC, GPATCH11, GPLD1, GPRC5B, GRPEL2, H2BC15, HEATR5A, HECTD1, HIBCH, HNRNPH3, ITFG2, ITGA2, JAZF1, KCNIP4, KIAA1143, KRR1, LIN37, LRRC45, MAP1A, MASP2, MBP, MMS22L, MRPS18C, MSH6, MT-ATP6, MT-CO2, MT-ND3, MT-ND4, MT-ND5, MTX1, NDRG2, NDUFS2, OIP5, ORC4, PDZK1, PGK1, PIGB, PIGF, PLD3, PLEK2, PLPP1, POMC, PON1, PPFIA2, PRKD3, PRSS12, PSAP, PTPRS, RAB1A, RAB23, RARB, RASA1, RASGRP1, RBM12B, RBM4B, REV1, RNF139, SACK1H, SENP5, SGCA, SLC24A5, SLC2A12, SLC6A9, SMAP1, SMC4, SNAPC3, SON, SREBF2, SSB, STAT1, TACC3, TBCD, THUMPD3, TLE5, TMEM120B, TMEM123, TMEM138, TMEM165, TMEM243, TMEM9B, TNFRSF17, TOLLIP, TUBB4B, TWSG1, TYW5, UQCRC2, USP44, VGF, WDR20, WDR45B, YARS2, ZFP69B
